Source: Rummagene, which extracts columns of genes from supplementary tables. Genes are given as human symbols even where the study used another organism, and not in the table's order.

Genes (10): IL1B, TNF, IFNA1, IL17A, IL4, IL10, CD80, CTLA4, CD86, IL22
Column: OMCL2020-7191080.nxml--Protein
Caption: progressive MS contain ectopic germinal centers that include B cells and other immune populations [**2**]  Overview of cytokines and other immune proteins that contribute to MS pathologyActivin AB7-1B7-2CTLA4IFNγIL-10IL-17IL-1βIL-22IL-4iNOSTGF-βTNF

Paper: PMC7240663
